Paper: PMC8351697
Gene lists read by software from the paper's tables and supplementary files (Rummagene). Names were converted to human gene symbols, whatever the organism studied; row order is not kept.

Column: aging-13-203300-s002.docx-0-Gene_symbol
Caption: analyze the differentially expressed genes in PCa, and 208 up-regulated genes were screened out (**Supplementary Table 2**)
Genes (580): A2M, AASDHPPT, ABHD2, ACAA2, ACSL4, ADAM33, ADAMTS18, ADAMTS5, ADAMTSL3, ADGRD1, ADH1C, ADRA1A, ADRB1, AFMID, AGMAT, AHNAK2, AKAP12, AKAP19, ALDH3B2, AMACR, ANGPT1, ANGPTL1, ANKDD1A, ANO4, ANO6, APOF, APRT, AQP2, ARFGEF3, ARHGAP27, ARHGEF26, ARHGEF38, ARL10, ASPA, ASPHD1, ASPN, ATP11B, ATRNL1, BACE2, BDH2, BDNF, BHMT2, BMP5, BNIP2, BSPRY, BST2, C12orf75, C1QL1, C1QTNF1, C1QTNF7, C1S, C1orf53, C5orf34, C7, CA3, CALCA, CALD1, CAMK1G, CAMK4, CAV1, CAV2, CBLC, CBLN1, CCBE1, CCDC136, CCDC3, CCDC69, CCDC80, CCDC85A, CCDC88A, CCNB2, CCND2, CD200, CDC37L1, CDC42EP3, CDH2, CDK19, CDKL1, CECR2, CELF2, CENPN, CFD, CFH, CFL2, CH25H, CHDH, CHGB, CHN1, CHRDL1, CHRM3, CHST6, CIBAR1, CLCA2, CLIC6, CLIP3, CLMP, CLU, CNRIP1, COBLL1, COL13A1, COL14A1, COL16A1, COL1A2, COL2A1, COL4A4, COL6A1, COL6A2, COL9A2, COLGALT2, COX7A1, CPEB1, CPNE5, CRISP2, CRNN, CSGALNACT1, CSNK1G3, CX3CR1, CYP3A5, CYTH2, DAAM2, DAB1, DCHS1, DCN, DDIT4L, DDO, DDR2, DGKK, DKK3, DLX1, DLX2, DMPK, DNAH1, DNAH5, DNAJB4, DNM3, DPP4, DPT, DPYSL2, DTNA, DUS1L, DZIP1, EDNRB, EFEMP1, EGFL6, EGFLAM, EHD2, ELAVL2, ELL3, ELMO3, ELN, EMX2, ENAH, ENO2, ENTPD1, ENTPD5, ENTREP1, EPB41L4B, EPHA5, EPHA7, EPHB1, ERG, ERVH48-1, ESRRG, ETV5, F10, FAIM2, FARP1, FAT3, FAT4, FBLIM1, FBLN1, FBLN5, FBN1, FBP1, FERMT2, FEZ1, FFAR2, FGF2, FGF7, FGFR1, FGFR2, FGFR4, FHL1, FHOD3, FILIP1, FILIP1L, FKBP11, FKBP7, FOXF1, FOXF2, FRAT1, FRMD1, FRMD6, FRZB, FXYD1, FXYD6, FZD7, G0S2, GABRB3, GAL, GATA6, GATM, GBP1, GBP2, GCNT1, GDF15, GDPD1, GEM, GFRA1, GFUS, GGTA1, GHRHR, GIPC2, GJB6, GJC1, GLDN, GLI2, GLIS3, GLT8D2, GMDS, GNAL, GNAO1, GNAZ, GNG4, GPM6A, GPR155, GPR161, GPSM2, GPX8, GSTM1, GSTM3, GSTM5, GUCA1C, HAPLN1, HEPH, HEY1, HGD, HHIP, HHIPL2, HIF3A, HLA-DRB4, HLF, HMCN1, HMGA2, HMGCLL1, HOXC4, HOXC6, HS3ST1, HSD11B1, HSPB7, HTR2A, IAPP, IDH3A, IFI44L, IGDCC4, IGF1, IGSF1, IL31RA, INSM1, IRAG1, IRAK3, IRX4, ITGA1, ITGA9, ITIH5, ITM2A, ITPR3, ITSN1, JAM3, KANK2, KATNAL1, KCNC2, KCNE1, KCNE3, KCNJ3, KCNJ8, KCNMA1, KCNMB1, KCNN2, KCNN4, KCNT2, KIAA0408, KIAA1549, KIF7, KLHL14, KLK15, KRT14, KRTAP11-1, L1CAM, LAMA2, LAMA4, LAMB1, LARGE1, LDB3, LENG9, LGR6, LILRA2, LMO3, LMO4, LMOD1, LPAR1, LPIN1, LRATD1, LRRC17, LRRN3, LTBP4, MACIR, MAG, MAMDC2, MAOB, MAP1A, MAP1B, MAS1L, MASP1, MBOAT2, MCF2L, MFSD2A, MKI67, MMP16, MMP26, MON1B, MS4A3, MS4A8, MSRB3, MTMR11, MUC3B, MXRA7, MYH11, MYH6, MYLK, MYO6, MYRIP, NAV1, NAV3, NCAM1, NDNF, NECAB2, NECTIN3, NEK5, NELL2, NEXN, NFASC, NID1, NID2, NKX2-3, NKX3-1, NMUR1, NPBWR1, NPTX2, NR2F6, NRK, NRP2, NSUN7, NT5DC2, NT5E, NTNG1, NTRK1, NUDT10, NUP210, NXPE3, ODC1, OLFML1, PALLD, PAPPA, PARVA, PCDH10, PCDH18, PCSK5, PDE1C, PDE5A, PDGFC, PDGFRA, PDLIM5, PEAK1, PENK, PGF, PGR, PHACTR1, PIEZO1, PIK3R4, PITX2, PLA1A, PLA2G2A, PLA2G2C, PLA2G7, PLAC9, PLEKHH2, PLK2, PLN, PLPP3, PMP22, PNMA1, PNMA8B, PODN, POSTN, POU3F1, PPM1E, PPP1R14B, PPP1R1A, PPP1R3C, PRCD, PRELP, PREX2, PRG2, PRICKLE2, PRKAR2B, PRKCA, PRKCB, PRKG1, PROC, PRTFDC1, PSRC1, PTGER2, PTGFR, PTGIS, PTGS1, QSOX1, RAB17, RAB37, RAB3B, RABGAP1L, RAP1GAP2, RASGRF1, RASL12, RBFOX1, RBFOX3, RBMS3, RBP1, RBPMS2, RCAN2, RECK, REPS2, RET, RGN, RGS13, RGS17, RGS22, RHOJ, RNF112, RNF157, ROBO2, RORC, RPL22L1, RPP30, RPS6KC1, RRAD, RSPH14, S100A4, S1PR3, SACS, SAMD12, SAMD13, SAMD5, SBK1, SBSPON, SCAND3, SCARA3, SCG5, SCN7A, SCRG1, SEL1L3, SEMA3A, SEMA3E, SEMA6D, SERHL2, SERPINE2, SFRP2, SGCB, SGCD, SH3PXD2B, SHANK2, SHROOM1, SLC12A8, SLC14A1, SLC24A3, SLC35G1, SLC38A5, SLC43A1, SLC8A1, SLIT2, SLITRK6, SLMAP, SMOC1, SMR3B, SMTNL2, SNX5, SNX7, SORBS1, SORCS2, SPAG17, SPARC, SPOCK3, SPON1, SRD5A2, SRPX, SRRM4, ST14, ST6GALNAC1, ST8SIA1, STAC, STEAP4, STMN1, STMN2, STX19, STXBP5L, SULF1, SV2A, SVIL, SYNC, SYNE1, SYNPO, SYNPO2, SYT1, SYT11, SYT9, TACC1, TAFA1, TAGAP, TBC1D30, TBL1X, TBX1, TBX4, TBX5, TBXA2R, TC2N, TDRKH, TENM2, TESPA1, TFPI, TGFB2, TGFBR3, TGM3, TIMP2, TIMP3, TLE4, TMC5, TMED3, TMEM100, TMEM158, TMEM176A, TMEM178A, TMEM200B, TMEM200C, TMEM238, TMEM37, TMIE, TMTC4, TNC, TNS1, TOX, TPSAB1, TPSB2, TPST1, TRPC1, TRPC4, TRPM8, TSC22D1, TSLP, TSPAN18, TVP23A, TXNL1, UAP1, UNC5C, VCAN, VCL, VIT, VSTM2L, VSTM4, WIF1, WNT11, WNT2B, ZEB2, ZIC2, ZNF423, ZNF511, ZNF536, ZNF577, ZNF765, ZNF804A, ZNHIT2
